Paper: PMC6600143
Source: Rummagene, which extracts columns of genes from supplementary tables. Genes are given as human symbols even where the study used another organism, and not in the table's order.

Column: ijms-20-02662.nxml--Symbol
Caption: the cell microenvironment, which is then supportive for uncontrolled cell growth and tumor development (**Table 1**)  A list of genes with a role in head and neck squamous cell carcinomas (HNSCC)CyclinD1p53PIK3CACDKN2ANOTCH1FAT1MMD2RB1EGFRMETMLL2NSD1HRASPTENTGFBR2
Genes (12): MET, TGFBR2, EGFR, MMD2, RB1, PTEN, NOTCH1, HRAS, NSD1, PIK3CA, CDKN2A, FAT1
